Source: Rummagene, which extracts columns of genes from supplementary tables. Genes are given as human symbols even where the study used another organism, and not in the table's order.

Genes (27): CD28 CD44 CD86 CDH1 CDH2 DSG2 ICAM1 ITGA1 ITGA2 ITGA2B ITGA3 ITGA4 ITGA5 ITGA6 ITGA7 ITGA8 ITGA9 ITGAL ITGAM ITGAV ITGB1 ITGB2 ITGB3 ITGB7 MUC1 NCAM1 VCAM1
Column: 13148_2023_1433_MOESM2_ESM.xlsx-Table_S3-Unnamed_0
Caption: based on the incidence of major IgH translocations, such as t(4;14), t(11;14), t(14;16), or t(14;**2**)  Additional file 2. The supplementary tables in this study

Genes (36): CD28 CD44 CD86 CDH1 CDH2 DSG2 ICAM1 ITGA1 ITGA10 ITGA11 ITGA2 ITGA2B ITGA3 ITGA4 ITGA5 ITGA6 ITGA7 ITGA8 ITGA9 ITGAD ITGAE ITGAL ITGAM ITGAV ITGAX ITGB1 ITGB2 ITGB3 ITGB4 ITGB5 ITGB6 ITGB7 ITGB8 MUC1 NCAM1 VCAM1
Column: 13148_2023_1433_MOESM2_ESM.xlsx-Table_S4-Unnamed_0; 13148_2023_1433_MOESM2_ESM.xlsx-Table_S5-Unnamed_0; 13148_2023_1433_MOESM2_ESM.xlsx-Table_S6-Unnamed_0
Caption: based on the incidence of major IgH translocations, such as t(4;14), t(11;14), t(14;16), or t(14;**2**)  Additional file 2. The supplementary tables in this study

Genes (9): CD28 CD86 CDH2 DSG2 ITGA4 ITGA8 ITGAE ITGB7 VCAM1
Column: 13148_2023_1433_MOESM2_ESM.xlsx-Table_S7-Unnamed_0; 13148_2023_1433_MOESM2_ESM.xlsx-Table_S8-Unnamed_0; 13148_2023_1433_MOESM2_ESM.xlsx-Table_S9-Unnamed_0
Caption: based on the incidence of major IgH translocations, such as t(4;14), t(11;14), t(14;16), or t(14;**2**)  Additional file 2. The supplementary tables in this study

Paper: PMC9898982
